Paper: PMC5151130
Gene lists read by software from the paper's tables and supplementary files (Rummagene). Names were converted to human gene symbols, whatever the organism studied; row order is not kept.

Column: 13059_2016_1119_MOESM9_ESM.xlsx-eQTMresultsFHS_KORA_RS_Pmethod-Unnamed_5
Genes (9): AIM2 DNASE2 FGD2 HEATR6 IER3 IFI16 SLC7A11 SOCS3 TUBB

Column: 13059_2016_1119_MOESM5_ESM.xlsx-SupplementaryTable429092016-Gene
Genes (166): ABCA3 ADM5 AHRR AIM2 ANKS3 APBA2 APOBR ARHGAP27 ARHGEF3 ARSG ATP6V1B2 BANP BCL3 BCL6 BCL9L BDH1 BEND7 BLCAP BSN BTBD9 CACNA1C CALHM1 CAMP CARS1 CARS2 CDC42BPB CDHR2 CEBPE CHD2 CHST11 CLU CPNE2 DAPK2 DENND4B DHX16 DNAAF5 DPEP2 DTNB EMC1 EPCIP ETV3L FBLN5 FKBP5 FLAD1 FOXK2 FRMD4A GLIS1 GPRIN3 GSDMC IBA57 ICA1 ICAM5 IFITM1 INPP5A INPP5D ITGB2 KCNAB2 KCNH6 KIF21B KLHL33 LDB1 LDLRAD2 LEPROTL1 LIPC LY86 MAEA MAML3 MAN2A2 MCF2L METTL9 MGRN1 MIDEAS MPO MPRIP MRTFA MUC4 MXD3 MYO1E MYO5C NACC2 NAV2 NCBP3 NCDN NFASC NFATC3 NFE2L1 NFE2L2 NHERF2 NMUR1 NOD2 NOP58 NPDC1 NPFFR1 NXN OSM OXER1 PACS2 PACSIN1 PALM PAQR5 PHGDH PHOSPHO1 PIEZO1 PIK3IP1 PIM1 PIM2 PIM3 PLBD1 PLCH1 PNPO POLK PTK2B PTPN7 RAB20 RAP1GAP2 RARA RNF216 RPS6KA2 SAMD12 SAMD14 SBNO2 SCARB1 SCFD2 SEC14L1 SELPLG SEMA5A SETD1B SFT2D3 SH2B2 SLC10A6 SLC1A5 SLC29A3 SLC38A10 SLC43A1 SLC43A2 SLC51A SLC7A11 SLC7A5 SLC9A1 SND1 SOCS3 SREBF1 SRF SSH1 STON1-GTF2A1L SYNJ2 SYNPO TCEA3 TMEM91 TNFSF10 TNIP2 TOLLIP TRAF1 TRERF1 TRIM71 TTC39A UGGT1 VGLL4 VMP1 WARS1 WRAP73 XXYLT1 ZEB2 ZNF687 ZNFX1 ZNRF1

Column: 13059_2016_1119_MOESM7_ESM.xlsx-SupplementaryTable529092016-Gene
Genes (38): AHRR AIM2 APBA2 ATP6V1B2 BCL3 CAMP CDC42BPB EPCIP GPRIN3 GSDMC ICA1 ITGB2 KCNH6 METTL9 MYO5C NFE2L1 NOP58 NPFFR1 PACS2 PHOSPHO1 PIK3IP1 PIM1 PNPO RPS6KA2 SBNO2 SCARB1 SCFD2 SELPLG SLC29A3 SLC7A11 SOCS3 SRF TNFSF10 TNIP2 TRAF1 TRIM71 VMP1 ZEB2

Column: 13059_2016_1119_MOESM3_ESM.xlsx-SupplementaryTable3_29092016-Unnamed_11
Genes (133): ABCA3 AHRR AIM2 APBA2 APOBR ARHGEF3 ATP6V1B2 BANP BCL3 BCL6 BCL9L BDH1 BLCAP BSN CACNA1C CALHM1 CAMP CARS2 CDC42BPB CDHR2 CEBPE CPNE2 CPSF4L DAPK2 DGLUCY DHX16 EMC1 EPCIP ETV3L FBLN5 FLAD1 FOXK2 FRMD4A GLIS1 GPRIN3 GPX1 GSDMC HGSNAT IBA57 ICA1 INPP5D ITGB2 KCNAB2 KCNH6 KIF21B KLHL33 LDLRAD2 LEPROTL1 LIPC MAEA MAN2A2 MCF2L METTL9 MGRN1 MIDEAS MPO MPRIP MRTFA MUC4 MXD3 MYO18A MYO1E MYO5C NACC2 NAV2 NCBP3 NCDN NEDD9 NFATC3 NFE2L1 NFE2L2 NOD2 NOP58 NPFFR1 NXN OXER1 PACS2 PAQR5 PHGDH PHOSPHO1 PIEZO1 PIK3IP1 PIM1 PIM3 PNPO POLK PTPN7 RAP1GAP2 RNF216 RPS6KA2 RXRA SBNO2 SCARB1 SCFD2 SEC14L1 SELPLG SEMA5A SETD1B SFT2D3 SH2B2 SKI SLC10A6 SLC1A5 SLC29A3 SLC38A10 SLC43A1 SLC43A2 SLC51A SLC7A11 SLC7A5 SLC9A1 SOCS3 SREBF1 SRF SSH1 ST6GALNAC3 SYNE2 SYNPO TMEM91 TNFSF10 TNIP2 TOLLIP TRAF1 TRERF1 TRIM71 UGGT1 VGLL4 VMP1 WARS1 WRAP73 ZEB2 ZNF687 ZNFX1
